Gene lists read by software from the paper's tables and supplementary files (Rummagene). Names were converted to human gene symbols, whatever the organism studied; row order is not kept.

Genes (13): CXCL10, IL6, CXCL14, IL17A, CXCL9, CCL2, PF4, CX3CL1, CXCL12, CXCL1, CXCL6, IL2, CXCL11
Column: fimmu-09-02799.nxml--Cytokine
Caption: is achieved by the concerted action of cellular and molecular components (summarized in Table **1**)  Function of interleukins and chemokines in angiogenesis regulationIl-1βIL-2IL-6IL-8IL-16IL-17IL-19IL-12IFNγCCL2CXCL1CXCL6CXCL12CX3CL1CXCL4CXCL9CXCL10CXCL14CXCL11

Paper: PMC6281951
